Source: Rummagene, which extracts columns of genes from supplementary tables. Genes are given as human symbols even where the study used another organism, and not in the table's order.

Genes (7): BACE1 CEP164 CHMP2A GNAQ NLRC4 SETD1A SPX
Column: 43032_2025_2010_MOESM1_ESM.xls-19-geneID

Genes (14): BACE1 CHMP2A DOK2 GNAQ GNS HSD3B7 LGALS9B MTRF1L NLRC4 PTGR1 SETD1A SLC48A1 SPX UBE2M
Column: 43032_2025_2010_MOESM1_ESM.xls-20-geneID

Paper: PMC12714839 (part 3 of 3)
